Gene lists read by software from the paper's tables and supplementary files (Rummagene). Names were converted to human gene symbols, whatever the organism studied; row order is not kept.

Genes (8): CYP1A2, CYP2A6, CYP2C19, CYP2C9, CYP2D6, CYP2E1, CYP3A4, STS
Column: 13020_2016_Article_83.nxml--CYP
Caption: employed at concentrations of 10, 5, 100, 7.5, 40, 100, and 5 µM, respectively [**2**]  IC 50 and K i values of STS against human CYP isoforms compared with that of specific inhibitors reported in literatureSTSCYP1A2CYP2A6CYP2C9CYP2D6CYP2E1CYP2C19CYP3A4

Paper: PMC4802617
